Paper: PMC5437728
Gene lists read by software from the paper's tables and supplementary files (Rummagene). Names were converted to human gene symbols, whatever the organism studied; row order is not kept.

Column: mmc3.xlsx-supplemental_table2-gene_id
Caption: iCLIP cDNAs. We report the number of iCLIP cDNAs around each regulated poly(A) site (**Table S2**)  Table S2. List of All Regulated and Bound Genes by TDP-43, Related to Figure 3Category specifies the type and loci of the regulation (enhanced, repressed and proximal, distal)
Genes (1101): AAGAB, AASDHPPT, AASS, ABCC5, ABCE1, ABI2, ABT1, ACADSB, ACAT2, ACOT9, ACP6, ACSL3, ACTN4, ACTR3B, ACTR8, ADAMTS1, ADCY1, ADGRG6, ADNP, AFDN, AFG3L2, AGAP3, AGO3, AGTPBP1, AHCTF1, AK2, AK6, AKIRIN2, AKT3, ALDH5A1, ALG13, AMD1, AMFR, AMOTL1, ANAPC7, ANP32A, ANP32B, ANP32E, AP1B1, AP1G1, AP1S2, AP3M1, AP3S2, APPBP2, ARF4, ARHGAP11A, ARHGAP12, ARHGAP29, ARIH1, ARIH2, ARK2C, ARL1, ARL5A, ARL6IP5, ARMC1, ARMC8, ARPC5L, ARPP19, ASAP2, ASCC3, ASXL1, ATE1, ATF1, ATF2, ATL2, ATMIN, ATP13A3, ATP2A2, ATP2B1, ATP5MJ, ATP6V1B2, ATPSCKMT, ATXN3, AURKA, AZIN1, BAZ1A, BBS2, BCAT1, BCL2L13, BCLAF1, BIRC5, BLTP2, BMI1, BMP7, BNIP2, BNIP3, BNIP3L, BOD1L1, BPNT1, BPNT2, BRD3, BRD4, BRI3BP, BRMS1L, BRWD1, BTD, BTF3L4, BTN2A1, BTNL9, BUB1, C11orf58, C12orf75, C17orf75, C18orf32, C1GALT1C1, C1orf52, C22orf39, C2CD2L, C6orf89, C8orf76, CADM1, CALM1, CAMTA1, CAND1, CAPRIN1, CARS2, CASK, CBFB, CBLL1, CBX3, CBX8, CCDC25, CCDC34, CCDC88C, CCDC90B, CCNG2, CCNL2, CCSAP, CD164, CD47, CDADC1, CDC42EP3, CDC42SE2, CDCA2, CDCA4, CDK12, CDKN2AIP, CDS2, CDV3, CDYL, CEBPG, CELF1, CENPE, CENPF, CENPI, CEP135, CEP192, CEP43, CEP57L1, CGGBP1, CHAF1B, CHCHD1, CHD1L, CHD2, CHD4, CHMP4B, CHTOP, CISD1, CISD2, CKAP2, CLASP2, CLSPN, CLTC, CMPK1, CNIH1, CNKSR3, CNOT3, CNOT6, CNOT8, CNTLN, COL25A1, COMMD2, COPB1, COPS7B, COPS8, COQ10B, CPD, CPEB4, CPNE8, CPSF6, CREB5, CREBBP, CRK, CSDE1, CSE1L, CSNK1E, CSNK1G1, CSNK1G3, CSNK2A2, CSTF3, CTBP2, CTNNBIP1, CUL2, CUL4A, CUTC, CYB5B, CYB5R4, CYREN, CYRIB, DARS2, DCBLD2, DCTN5, DCTN6, DDI2, DDX46, DEAF1, DENND1A, DEPDC1, DERL1, DGKH, DHFR, DHODH, DHX40, DIDO1, DIS3, DNAH14, DNAJA1, DNAJB11, DNAJB14, DNAJB6, DNAJB9, DNAJC1, DNAJC19, DNAJC21, DNAJC6, DNMT1, DONSON, DPH5, DPP8, DPYSL5, DR1, DROSHA, DSP, DTNA, DUSP16, DUSP3, DVL3, DYNC1LI1, DYNC1LI2, DYNLL2, DYRK2, DZIP3, ECHDC1, ECT2, EEF1E1, EEF2K, EFNA5, EIF1AX, EIF2S3, EIF3A, EIF3E, EIF4E, EIF4E2, EIF4EBP2, EIF4ENIF1, EIF4G3, ELP2, ELP6, EMB, EML4, ENAH, ENOSF1, ENOX2, ENSA, ENY2, EPC2, EPDR1, EPG5, EPHA4, EPHA7, EPS15, ERBB4, ERICH1, ERLIN2, ETS2, EWSR1, EXD3, EXOC4, EXOG, F11R, FAF1, FAM107B, FAM204A, FAM219B, FAM3C, FANCA, FANCI, FBXL14, FBXL18, FBXO21, FBXO22, FBXO3, FBXO38, FBXO42, FBXW11, FBXW2, FDFT1, FDX1, FEM1B, FKBP3, FLCN, FLVCR1, FMC1-LUC7L2, FNBP1, FOXA1, FRG1, FRS2, FRYL, FUBP1, FUNDC2, FXR1, FYRD1, FZD2, GABPB1, GABPB2, GADD45A, GALNT2, GAN, GATA6, GATD1, GDE1, GFPT1, GGH, GHITM, GID8, GINM1, GINS2, GK, GLB1, GLI3, GMPS, GNAI3, GNB1, GNPNAT1, GOLGA3, GOLIM4, GOLM1, GOT1, GPAT4, GPBP1, GPC4, GPCPD1, GPM6B, GPN3, GPR37, GPR63, GPX8, GRB10, GSPT1, GTF2A1, GTF2H3, GXYLT1, H2AZ2, H3-3B, HAUS2, HBS1L, HDLBP, HEATR1, HEBP2, HECTD4, HELLS, HERC4, HEXA, HEXIM1, HIBCH, HIF1AN, HIGD1A, HJURP, HLA-E, HMCES, HMG20A, HMGB3, HMGCR, HMGCS1, HMGN2, HMGN4, HNRNPA0, HNRNPA1, HNRNPA2B1, HNRNPC, HNRNPD, HNRNPDL, HNRNPF, HNRNPH3, HNRNPR, HNRNPU, HNRNPUL2, HOMER2, HOOK1, HOXA11, HOXA3, HOXA4, HOXA9, HP1BP3, HPRT1, HS3ST3A1, HS6ST2, HSBP1, HSPA13, HSPA4, HSPA9, HTT, HUS1, HUWE1, HYCC1, ICE2, ID4, IDE, IDS, IER3IP1, ILF3, IMPA1, ING3, INKA2, INTS10, INTS14, INTS7, IPO5, IQCB1, IRF2BP2, IRGQ, IST1, ITGB3BP, ITGB5, ITM2B, IVNS1ABP, JADE1, JPT1, JUN, KANSL1, KAT14, KAT6A, KATNBL1, KCMF1, KCTD10, KCTD12, KCTD3, KDM5A, KDM5B, KIAA1143, KIF13A, KIF1C, KIF2A, KITLG, KLF12, KLF3, KLHL18, KLHL24, KLHL5, KMT2C, KMT2D, KPNA4, KPNB1, KRABD5, LAMC1, LAMP2, LARP4, LARP4B, LEMD3, LIFR, LIMK2, LIN7C, LMAN1, LMAN2, LMBR1, LMO4, LMTK2, LPGAT1, LPL, LRIG2, LRP10, LRP11, LRPPRC, LRRC1, LRRC40, LSM14A, LSM5, LSM8, LUC7L2, LUC7L3, LUZP1, LYRM4, LYRM7, MAGOHB, MAOA, MAP2K6, MAP3K2, MAP3K21, MAP4, MAPK1, MAPKAPK5, MAPKBP1, MARCHF6, MARCHF7, MARCKSL1, MAX, MBOAT2, MBOAT7, MCCC2, MCL1, MCM3, MCM4, MCMBP, MDC1, MDH2, MECP2, MED13, MED4, MED8, MEGF8, MELK, METTL25B, METTL6, MFAP3, MFHAS1, MFSD8, MGAT4A, MICU1, MIEF1, MIER1, MITD1, MKRN2, MKS1, MLEC, MMD, MMGT1, MMS22L, MMUT, MOB1A, MOCOS, MRPL14, MRPL19, MRPL4, MRPL42, MRPL48, MRPS16, MRPS28, MRPS30, MRS2, MSI1, MSI2, MSL2, MTAP, MTARC2, MTBP, MTF2, MTHFD2, MTMR12, MTMR6, MTRES1, MYEF2, MYO10, MYO1E, NAA50, NACA, NAF1, NAMPT, NAP1L1, NARS1, NBN, NBR1, NCAPG2, NCAPH, NCBP3, NDC1, NDC80, NDFIP1, NDUFA5, NEMP1, NET1, NFE2L1, NFIC, NFYB, NIPSNAP2, NISCH, NKX2-4, NNT, NOAZFP, NOLC1, NOTCH2, NPM1, NRARP, NRAS, NRCAM, NSD1, NSD2, NSD3, NSMCE4A, NT5C2, NUCKS1, NUDT12, NUDT21, NUDT3, NUDT5, NUFIP2, NUMB, NUP133, NUP153, NUP43, NUTF2, OAZ2, OFD1, OGA, ORC4, ORMDL1, OSBPL3, OSBPL6, OSER1, OSTF1, OSTM1, OXCT1, OXNAD1, P4HA2, PABIR1, PABIR2, PAICS, PALS1, PANX2, PAPOLA, PARP1, PAWR, PAX9, PAXBP1, PBK, PBRM1, PBX3, PCBP2, PCDH7, PCID2, PCNP, PCNX1, PDCD2, PDCD6IP, PDE4DIP, PDHB, PDIA3, PDIA6, PDLIM5, PDS5A, PDS5B, PDZD8, PET117, PEX26, PFKFB2, PGAP4, PGRMC2, PHC3, PHF10, PHF12, PHF3, PHIP, PIAS1, PICALM, PIGK, PIGO, PINX1, PJA2, PLEKHA3, PLPBP, PLS3, PM20D2, PMAIP1, PMS1, PNISR, PNKD, PNO1, POFUT3, POGZ, POLA2, POLG, POMT2, POP1, PPA2, PPAT, PPCDC, PPIA, PPIL4, PPM1B, PPM1K, PPP1R12A, PPP1R15B, PPP2CA, PPP2R2A, PPP2R2D, PPP4R2, PPP4R3A, PPRC1, PRDM2, PRDX6, PREPL, PRKAG2, PRKAR2A, PRKCD, PRKCE, PROK2, PROSER1, PRP4K, PRPS1, PRR3, PRSS23, PSAP, PSMA2, PSMA7, PSMC6, PSMD10, PSMD11, PSMD12, PSMD8, PSME4, PSMG4, PSPC1, PTBP2, PTBP3, PTDSS2, PTGES3, PTGR1, PTP4A1, PURA, PUS1, QDPR, QPRT, RAB28, RAB2A, RAB35, RAB4A, RABGEF1, RAD51C, RAD52, RAI14, RALGPS2, RAN, RAP1A, RAP2B, RB1CC1, RBBP4, RBBP6, RBM26, RBM27, RBM28, RBM33, RBM34, RBM39, RBM41, RBM47, RBMX, RCAN3, RCOR3, RDH10, RDX, REEP3, REEP5, RETREG1, RFC1, RFC2, RFK, RGMB, RICTOR, RINT1, RIOX2, RLIM, RND3, RNF14, RNF166, RNF2, RNF217, RNF41, RNF44, RNGTT, RO60, RORA, RPL15, RPL22, RPL29, RPL37, RPN1, RPS6KA2, RPUSD4, RRAS2, RRP15, RSBN1, RSF1, RSL24D1, RSRC2, RTF1, RTL10, RUSC1, RXYLT1, RYK, SAFB2, SAMD11, SAMD5, SAP18, SAP30L, SAR1B, SBNO1, SCAF11, SCAF4, SCAMP1, SCARB2, SDC4, SDCBP, SDE2, SDF2, SEC11A, SEC23B, SEC62, SEH1L, SEMA4D, SEPHS1, SEPTIN11, SEPTIN2, SEPTIN8, SERP1, SERTAD4, SET, SETDB1, SETX, SFPQ, SFT2D1, SFXN1, SFXN2, SIK3, SIN3A, SIPA1L2, SKIC3, SKIL, SKP1, SLAIN2, SLBP, SLC16A1, SLC16A14, SLC19A1, SLC22A5, SLC25A13, SLC25A46, SLC25A51, SLC33A1, SLC35E1, SLC35E3, SLC38A2, SLC41A2, SLC9A6, SLC9B2, SLF2, SLIT2, SMAD2, SMARCA1, SMARCA2, SMARCA5, SMARCE1, SMC1A, SMIM13, SMIM15, SMOC1, SNAPC4, SNCA, SNIP1, SNRNP48, SNRPB2, SNRPD3, SNU13, SNX1, SNX11, SNX12, SNX13, SNX4, SNX5, SOBP, SOCS6, SORBS2, SORBS3, SORT1, SP2, SPART, SPC25, SPCS3, SPDL1, SPG7, SPICE1, SPIRE2, SPOPL, SPRING1, SPRYD7, SPTLC1, SPTLC2, SPTSSA, SRD5A1, SREK1, SRP9, SRSF1, SRSF3, SRSF4, SRSF5, SRSF7, SSB, SSH1, SSR1, SSX2IP, ST13, ST7L, STARD4, STAU1, STK24, STMN1, STRN, STT3B, SUB1, SULT1A1, SUPT16H, SUPT4H1, SURF6, SUZ12, SYNCRIP, SYNE2, SYNGR1, SYPL1, SYT17, TAB3, TAF1, TAOK2, TAP2, TARDBP, TARS1, TBC1D4, TBCC, TBL1XR1, TBP, TBPL1, TBX3, TCERG1, TCF12, TCP1, TDP1, TDRP, TERF2IP, TES, TEX264, TFAP2A, TFCP2, TFDP1, THOC2, THRAP3, TIGAR, TIMCC, TIMM17A, TIMM50, TIPIN, TIPRL, TM2D3, TM9SF2, TM9SF3, TMA16, TMCO1, TMED10, TMED4, TMED7, TMEFF1, TMEM106C, TMEM18, TMEM200C, TMEM230, TMEM245, TMEM267, TMEM39A, TMEM41B, TMEM59, TMEM70, TMPO, TMTC1, TMTC4, TMX3, TNRC6B, TOMM70, TOPBP1, TOR1AIP2, TP53, TP53BP2, TP53RK, TPM3, TPT1, TRAPPC10, TRIM23, TRIM27, TRIM33, TRIM35, TRMT1L, TSFM, TSPAN14, TSR1, TTC33, TUSC2, TYW3, U2SURP, UBA3, UBA6, UBE2A, UBE2B, UBE2D2, UBE2G1, UBE2H, UBE3A, UBL4A, UBN2, UBP1, UBTD2, UBXN8, UCHL5, ULK2, UNC45A, UQCR10, URI1, USP13, USP14, USP19, USP22, USP36, USP9X, UTP15, VAPB, VCAN, VCP, VEGFA, VIM, VKORC1L1, VMA21, VPS13A, VPS35, VPS37A, VRK3, VTI1B, WAC, WAPL, WBP11, WDR1, WDR20, WDR26, WDR27, WDR3, WDR36, WDR5, WDR70, WDR77, WHAMM, WNK2, XPO1, XPOT, XRCC5, YAP1, YIPF6, YLPM1, YTHDC1, YTHDF3, YWHAB, YWHAZ, ZBTB21, ZBTB35, ZBTB41, ZC3H13, ZC3H7A, ZDHHC17, ZFAND4, ZFP64, ZFP82, ZFR, ZFX, ZMAT3, ZMYM2, ZNF169, ZNF197, ZNF200, ZNF207, ZNF225, ZNF226, ZNF234, ZNF24, ZNF264, ZNF280D, ZNF281, ZNF283, ZNF318, ZNF445, ZNF462, ZNF503, ZNF516, ZNF536, ZNF544, ZNF567, ZNF569, ZNF585B, ZNF586, ZNF605, ZNF677, ZNF718, ZNF74, ZNF770, ZNRF1, ZRANB2, ZSWIM7, ZWINT, ZXDC, ZZZ3

Column: mmc3.xlsx-supplemental_table2-gene_name
Genes (1106): AAGAB, AASDHPPT, AASS, ABCC5, ABCE1, ABI2, ABT1, ACADSB, ACAT2, ACOT9, ACP6, ACSL3, ACTN4, ACTR3B, ACTR8, ADAMTS1, ADCY1, ADGRG6, ADNP, AFDN, AFG3L2, AGAP3, AGO2, AGO3, AGTPBP1, AHCTF1, AK2, AKIRIN2, AKT3, ALDH5A1, ALG13, AMD1, AMFR, AMOTL1, ANAPC7, ANP32A, ANP32B, ANP32E, AP1B1, AP1G1, AP1S2, AP3M1, AP3S2, APPBP2, ARF4, ARHGAP11A, ARHGAP12, ARHGAP29, ARIH1, ARIH2, ARK2C, ARL1, ARL5A, ARL6IP5, ARMC1, ARMC8, ARPC5L, ARPP19, ASAP2, ASB3, ASCC3, ASXL1, ATE1, ATF1, ATF2, ATL2, ATMIN, ATP13A3, ATP2A2, ATP2B1, ATP5MJ, ATP6V1B2, ATPSCKMT, ATXN3, AURKA, AZIN1, BAZ1A, BBS2, BCAT1, BCL2L13, BCLAF1, BIRC5, BLTP2, BMI1, BMP7, BNIP2, BNIP3, BNIP3L, BOD1L1, BPNT1, BPNT2, BRD3, BRD4, BRI3BP, BRMS1L, BRWD1, BTD, BTF3L4, BTN2A1, BTNL9, BUB1, C11orf58, C12orf75, C17orf75, C18orf32, C1GALT1C1, C1orf52, C22orf39, C2CD2L, C6orf89, C8orf76, CADM1, CALM1, CAMTA1, CAND1, CAPRIN1, CARS2, CASK, CBFB, CBLL1, CBX3, CBX8, CCDC25, CCDC34, CCDC88C, CCDC90B, CCNG2, CCNL2, CCSAP, CD164, CD47, CDADC1, CDC42EP3, CDC42SE2, CDCA2, CDCA4, CDK12, CDKN2AIP, CDS2, CDV3, CDYL, CEBPG, CELF1, CENPE, CENPF, CENPI, CEP135, CEP192, CEP43, CEP57L1, CGGBP1, CHAF1B, CHCHD1, CHD1L, CHD2, CHD4, CHMP4B, CHTOP, CISD1, CISD2, CKAP2, CLASP2, CLSPN, CLTC, CMPK1, CNIH1, CNKSR3, CNOT3, CNOT6, CNOT8, CNTLN, COL25A1, COMMD2, COPB1, COPS7B, COPS8, COQ10B, CPD, CPEB4, CPNE8, CPSF6, CREB5, CREBBP, CRK, CSDE1, CSE1L, CSNK1E, CSNK1G1, CSNK1G3, CSNK2A2, CSTF3, CTBP2, CTNNBIP1, CUL2, CUL4A, CUTC, CYB5B, CYB5R4, CYREN, CYRIB, DARS2, DCBLD2, DCTN5, DCTN6, DDI2, DDX46, DEAF1, DENND1A, DEPDC1, DERL1, DGKH, DHFR, DHODH, DHX40, DIDO1, DIS3, DNAH14, DNAJA1, DNAJB11, DNAJB14, DNAJB6, DNAJB9, DNAJC1, DNAJC19, DNAJC21, DNAJC6, DNMT1, DONSON, DPH5, DPP8, DPYSL5, DR1, DROSHA, DSP, DTNA, DUSP16, DUSP3, DVL3, DYNC1LI1, DYNC1LI2, DYNLL2, DYRK2, DZIP3, ECHDC1, ECT2, EEF1E1, EEF2K, EFNA5, EIF1AX, EIF2S3, EIF3A, EIF3E, EIF4E, EIF4E2, EIF4EBP2, EIF4ENIF1, EIF4G3, ELP2, ELP6, EMB, EML4, ENAH, ENOSF1, ENOX2, ENSA, ENY2, EPC2, EPDR1, EPG5, EPHA4, EPHA7, EPS15, ERBB4, ERICH1, ERLIN2, ETS2, EWSR1, EXD3, EXOC4, EXOG, F11R, FAF1, FAM107B, FAM204A, FAM219B, FAM3C, FANCA, FANCI, FBXL14, FBXL18, FBXO21, FBXO22, FBXO3, FBXO38, FBXO42, FBXW11, FBXW2, FDFT1, FDX1, FEM1B, FKBP3, FLCN, FLVCR1, FMC1-LUC7L2, FNBP1, FOXA1, FRG1, FRS2, FRYL, FUBP1, FUNDC2, FXR1, FYRD1, FZD2, GABPB1, GABPB2, GADD45A, GALNT2, GAN, GATA6, GATD1, GDE1, GFPT1, GGH, GHITM, GID8, GINM1, GINS2, GK, GLB1, GLI3, GMPS, GNAI3, GNB1, GNPNAT1, GOLGA3, GOLIM4, GOLM1, GOT1, GPAT4, GPBP1, GPC4, GPCPD1, GPM6B, GPN3, GPR37, GPR63, GPX8, GRB10, GSPT1, GTF2A1, GTF2H3, GXYLT1, H2AZ2, H3-3B, HAUS2, HBS1L, HDLBP, HEATR1, HEBP2, HECTD4, HELLS, HERC4, HEXA, HEXIM1, HIBCH, HIF1AN, HIGD1A, HJURP, HLA-E, HMCES, HMG20A, HMGB3, HMGCR, HMGCS1, HMGN2, HMGN4, HNRNPA0, HNRNPA1, HNRNPA2B1, HNRNPC, HNRNPD, HNRNPDL, HNRNPF, HNRNPH3, HNRNPR, HNRNPU, HNRNPUL2, HOMER2, HOOK1, HOXA11, HOXA3, HOXA4, HOXA9, HP1BP3, HPRT1, HS3ST3A1, HS6ST2, HSBP1, HSPA13, HSPA4, HSPA9, HTT, HUS1, HUWE1, HYCC1, ICE2, ID4, IDE, IDS, IER3IP1, ILF3, IMPA1, ING3, INKA2, INTS10, INTS14, INTS7, IPO5, IQCB1, IRF2BP2, IRGQ, IST1, ITGB3BP, ITGB5, ITM2B, IVNS1ABP, JADE1, JPT1, JUN, KANSL1, KAT6A, KATNBL1, KCMF1, KCTD10, KCTD12, KCTD3, KDM5A, KDM5B, KIAA1143, KIF13A, KIF1C, KIF2A, KITLG, KLF12, KLF3, KLHL18, KLHL24, KLHL5, KMT2C, KMT2D, KPNA4, KPNB1, KRABD5, LAMC1, LAMP2, LARP4, LARP4B, LEMD3, LIFR, LIMK2, LIN7C, LMAN1, LMAN2, LMBR1, LMO4, LMTK2, LPGAT1, LPL, LRIG2, LRP10, LRP11, LRPPRC, LRRC1, LRRC40, LSM14A, LSM5, LUC7L2, LUC7L3, LUZP1, LYRM4, LYRM7, MAGOHB, MAOA, MAP2K6, MAP3K2, MAP3K21, MAP4, MAPK1, MAPKAPK5, MAPKBP1, MARCKSL1, MAX, MBOAT2, MBOAT7, MCCC2, MCL1, MCM3, MCM4, MCMBP, MDC1, MDH2, MECP2, MED13, MED4, MED8, MEGF8, MELK, METTL25B, METTL6, MFAP3, MFHAS1, MFSD8, MGAT4A, MICU1, MIEF1, MIER1, MITD1, MKRN2, MKS1, MLEC, MMD, MMGT1, MMS22L, MMUT, MOB1A, MOCOS, MRPL14, MRPL19, MRPL4, MRPL42, MRPL48, MRPS16, MRPS21, MRPS28, MRPS30, MRS2, MSI1, MSI2, MSL2, MTAP, MTBP, MTF2, MTHFD2, MTMR12, MTMR6, MTRES1, MYEF2, MYO10, MYO1E, NAA38, NAA50, NACA, NAF1, NAMPT, NAP1L1, NARS1, NBN, NBR1, NCAPG2, NCAPH, NCBP3, NDC1, NDC80, NDFIP1, NDUFA5, NEFL, NEMP1, NET1, NFE2L1, NFIC, NFYB, NIPSNAP2, NISCH, NKX2-4, NNT, NOAZFP, NOLC1, NOTCH2, NPM1, NRARP, NRAS, NRCAM, NSD1, NSD2, NSD3, NSMCE4A, NT5C2, NUCKS1, NUDT12, NUDT21, NUDT3, NUDT5, NUFIP2, NUMB, NUP133, NUP153, NUP43, NUTF2, OAZ2, OFD1, OGA, ORC4, ORMDL1, OSBPL3, OSBPL6, OSER1, OSTF1, OSTM1, OXCT1, OXNAD1, P4HA2, PABIR1, PABIR2, PAICS, PALS1, PANX2, PAPOLA, PARP1, PAWR, PAX9, PAXBP1, PBK, PBRM1, PBX3, PCBP2, PCDH7, PCGF2, PCID2, PCNP, PCNX1, PDCD2, PDCD6IP, PDE4DIP, PDHB, PDIA3, PDIA6, PDLIM5, PDS5A, PDS5B, PDZD8, PET117, PEX26, PFKFB2, PGAP4, PGRMC2, PHC3, PHF10, PHF12, PHF3, PHIP, PIAS1, PICALM, PIGK, PIGO, PIGW, PINX1, PJA2, PLEKHA3, PLPBP, PLS3, PM20D2, PMAIP1, PMS1, PNISR, PNKD, PNO1, POFUT3, POGZ, POLA2, POLG, POMT2, POP1, PPA2, PPAT, PPCDC, PPIA, PPIL4, PPM1B, PPM1K, PPP1R12A, PPP1R15B, PPP2CA, PPP2R2A, PPP2R2D, PPP4R2, PPP4R3A, PPRC1, PRDM2, PRDX6, PREPL, PRKAG2, PRKAR2A, PRKCD, PRKCE, PROK2, PROSER1, PRP4K, PRPS1, PRR3, PRSS23, PSAP, PSMA2, PSMA7, PSMC6, PSMD10, PSMD11, PSMD12, PSMD8, PSME4, PSMG4, PSPC1, PTBP2, PTBP3, PTDSS2, PTGES3, PTGR1, PTP4A1, PURA, PUS1, QDPR, QPRT, RAB28, RAB2A, RAB35, RAB4A, RABGEF1, RAD51C, RAD52, RAI14, RALGPS2, RAN, RAP1A, RAP2B, RB1CC1, RBBP4, RBBP6, RBM26, RBM27, RBM28, RBM33, RBM34, RBM39, RBM41, RBM47, RBM8A, RBMX, RCAN3, RCOR3, RDH10, RDX, REEP3, REEP5, RETREG1, RFC1, RFC2, RFK, RGMB, RICTOR, RINT1, RIOX2, RLIM, RND3, RNF115, RNF14, RNF166, RNF2, RNF217, RNF41, RNF44, RNGTT, RO60, RORA, RPL15, RPL22, RPL29, RPL37, RPN1, RPS6KA2, RPUSD4, RRAS2, RRP15, RSBN1, RSF1, RSL24D1, RSRC2, RTF1, RTL10, RUSC1, RXYLT1, RYK, SAFB2, SAMD11, SAMD5, SAP18, SAP30L, SAR1B, SBNO1, SCAF11, SCAF4, SCAMP1, SCARB2, SDC4, SDCBP, SDE2, SDF2, SEC11A, SEC23B, SEC62, SEH1L, SEMA4D, SEPHS1, SERP1, SERTAD4, SET, SETDB1, SETX, SFPQ, SFT2D1, SFXN1, SFXN2, SIK3, SIN3A, SIPA1L2, SKIC3, SKIL, SKP1, SLAIN2, SLBP, SLC16A1, SLC16A14, SLC19A1, SLC22A5, SLC25A13, SLC25A46, SLC25A51, SLC33A1, SLC35E1, SLC35E3, SLC38A2, SLC41A2, SLC9A6, SLC9B2, SLF2, SLIT2, SMAD2, SMARCA1, SMARCA2, SMARCA5, SMARCE1, SMC1A, SMIM13, SMIM15, SMOC1, SNAPC4, SNCA, SNIP1, SNRNP48, SNRPB2, SNRPD3, SNU13, SNX1, SNX11, SNX12, SNX13, SNX4, SNX5, SOBP, SOCS6, SORBS2, SORBS3, SORT1, SP2, SPART, SPC25, SPCS3, SPDL1, SPG7, SPICE1, SPIRE2, SPOPL, SPRING1, SPRYD7, SPTLC1, SPTLC2, SPTSSA, SRD5A1, SREK1, SRGAP2, SRP9, SRSF1, SRSF3, SRSF4, SRSF5, SRSF7, SRSF8, SSB, SSH1, SSR1, SSX2IP, ST13, ST7L, STARD4, STAU1, STK24, STMN1, STRN, STT3B, SUB1, SULT1A1, SUPT16H, SUPT4H1, SURF6, SUZ12, SYNCRIP, SYNE2, SYNGR1, SYPL1, SYT17, TAB3, TAF1, TAF9, TAOK2, TAP2, TARDBP, TARS1, TBC1D4, TBCC, TBL1XR1, TBP, TBPL1, TBX3, TCERG1, TCF12, TCP1, TDP1, TDRP, TERF2IP, TES, TEX264, TFAP2A, TFCP2, TFDP1, THOC2, THRAP3, TIGAR, TIMCC, TIMM17A, TIMM50, TIPIN, TIPRL, TM2D3, TM9SF2, TM9SF3, TMA16, TMCO1, TMED10, TMED4, TMED7, TMEFF1, TMEM106C, TMEM18, TMEM200C, TMEM230, TMEM245, TMEM267, TMEM39A, TMEM41B, TMEM59, TMEM70, TMPO, TMTC1, TMTC4, TMX3, TNRC6B, TOMM70, TOPBP1, TOR1AIP2, TP53, TP53BP2, TP53RK, TPM3, TPT1, TRAPPC10, TRIM23, TRIM27, TRIM33, TRIM35, TRMT1L, TSFM, TSPAN14, TSR1, TTC33, TUSC2, TYW3, U2SURP, UBA3, UBA6, UBE2A, UBE2B, UBE2D2, UBE2G1, UBE2H, UBE3A, UBL4A, UBN2, UBP1, UBTD2, UBXN8, UCHL5, ULK2, UNC45A, UQCR10, URI1, USP13, USP14, USP19, USP22, USP36, USP9X, UTP15, VAPB, VCAN, VCP, VEGFA, VIM, VKORC1L1, VMA21, VPS13A, VPS35, VPS37A, VRK3, VTI1B, WAC, WAPL, WBP11, WDR1, WDR20, WDR26, WDR27, WDR3, WDR36, WDR5, WDR70, WDR77, WHAMM, WNK2, XPO1, XPOT, XRCC5, YAP1, YIPF6, YLPM1, YTHDC1, YTHDF3, YWHAB, YWHAZ, ZBTB21, ZBTB35, ZBTB41, ZC3H13, ZC3H7A, ZDHHC17, ZFAND4, ZFP64, ZFP82, ZFR, ZFX, ZMAT3, ZMYM2, ZNF169, ZNF197, ZNF200, ZNF207, ZNF225, ZNF226, ZNF234, ZNF24, ZNF264, ZNF280D, ZNF281, ZNF283, ZNF286A, ZNF318, ZNF445, ZNF462, ZNF503, ZNF516, ZNF536, ZNF544, ZNF567, ZNF569, ZNF585B, ZNF586, ZNF605, ZNF677, ZNF718, ZNF74, ZNF770, ZNHIT3, ZNRF1, ZRANB2, ZSWIM7, ZWINT, ZXDC, ZZZ3
